Paper: PMC9825777
Source: Rummagene, which extracts columns of genes from supplementary tables. Genes are given as human symbols even where the study used another organism, and not in the table's order.

Column: btac798_supplementary_data.docx-0-GM12878; btac798_supplementary_data.docx-2-Binding_Factor
Caption: **Supplementary data**  Click here for additional data file
Genes (10): CEBPB, CTCF, FOS, JUNB, MAX, MYC, POLR2A, RAD21, SP1, YY1
